Gene lists read by software from the paper's tables and supplementary files (Rummagene). Names were converted to human gene symbols, whatever the organism studied; row order is not kept.

Genes (677): ACTB, ACTL6A, ACTL6B, ACTR5, ACTR6, ACTR8, AICDA, ALKBH1, ALKBH4, ANP32B, ANTKMT, APEX1, APLF, APOBEC1, APOBEC2, APOBEC3A, APOBEC3C, APOBEC3F, ARB2A, ARID1A, ARID1B, ARID2, ARID4A, ARID4B, ASF1A, ASF1B, ASH1L, ASH2L, ASIP, ATAD2, ATAD2B, ATF2, ATF7IP, ATF7IP2, ATM, ATPSCKMT, ATR, ATRX, AURKA, AXIN1, BABAM1, BAHD1, BAP1, BAZ1A, BAZ1B, BAZ2A, BAZ2B, BCL6, BCL7A, BCL7B, BCL7C, BCOR, BEND3, BICRA, BICRAL, BMI1, BPTF, BRCA1, BRCA2, BRCC3, BRD1, BRD2, BRD7, BRD9, BRDT, BRPF1, BRPF3, BTAF1, BUB1, C6orf89, CABIN1, CARM1, CBX1, CBX3, CBX5, CDK1, CDK2, CDK9, CDY1, CDY1B, CDY2A, CDY2B, CDYL, CECR2, CENPA, CENPI, CENPN, CENPP, CENPV, CENPW, CFDP1, CGGBP1, CHAF1A, CHAF1B, CHD1, CHD1L, CHD2, CHD3, CHD4, CHD5, CHD6, CHD7, CHD8, CHD9, CHEK1, CHRAC1, CHTOP, CLOCK, COPRS, CREBBP, CREBZF, CTCF, CTCFL, CTR9, DAXX, DCAF1, DCAF13, DDB1, DDX21, DDX23, DDX4, DEK, DIRAS3, DMAP1, DNAJC9, DNMT1, DNMT3A, DNMT3L, DOT1L, DPF1, DPF2, DPF3, DPPA3, DPY30, DTX3L, DYRK1A, EED, EEF1AKMT1, EEF1AKMT2, EEF1AKMT3, EEF2KMT, EGR1, EHMT1, EHMT2, EOMES, EP300, EP400, EPC1, EPOP, ERCC6, ERCC6L, ERCC6L2, ESR1, EYA1, EYA2, EYA3, EZH1, EZH2, EZHIP, FAM47E, FBL, FBLL1, FBXL19, FKBP6, FOXA1, FOXP3, GATA3, GATAD1, GATAD2A, GATAD2B, GLMN, GLYR1, GPX1, GRWD1, GSK3A, GTF2B, GTF3C4, H1-0, H1-1, H1-10, H1-2, H1-3, H1-4, H1-5, H1-6, H1-8, H2AB1, H2AB2, H2AB3, H2AC1, H2AC11, H2AC12, H2AC13, H2AC15, H2AC16, H2AC17, H2AC18, H2AC19, H2AC20, H2AC21, H2AC25, H2AC4, H2AC6, H2AC7, H2AC8, H2AJ, H2AL3, H2AP, H2AX, H2AZ1, H2AZ2, H2BC1, H2BC10, H2BC11, H2BC13, H2BC14, H2BC15, H2BC17, H2BC21, H2BC3, H2BC4, H2BC6, H2BC7, H2BC8, H2BC9, H3-3A, H3-3B, H3-4, H3C1, H3C10, H3C11, H3C12, H3C13, H3C14, H3C15, H3C2, H3C3, H3C4, H3C6, H3C7, H3C8, H4C1, H4C11, H4C12, H4C13, H4C14, H4C15, H4C16, H4C2, H4C3, H4C4, H4C5, H4C6, H4C7, H4C8, H4C9, HASPIN, HAT1, HCFC1, HCFC2, HDAC1, HDAC10, HDAC11, HDAC2, HDAC3, HDAC4, HDAC5, HDAC6, HDAC7, HDAC8, HDAC9, HDGF, HDGFL1, HDGFL2, HDGFL3, HELLS, HEMK2, HIPK2, HIPK4, HIRA, HJURP, HLTF, HMGA1, HMGA2, HMGB1, HMGB2, HNRNPC, HNRNPU, HP1BP3, HPF1, HR, HUWE1, IFI16, IGF2, ING2, ING3, ING4, INO80, INO80B, INO80C, INO80D, INO80E, IRF4, ITGB3BP, IWS1, JADE1, JADE2, JAK2, JARID2, JDP2, JMJD1C, JMJD6, KAT14, KAT2A, KAT2B, KAT5, KAT6A, KAT6B, KAT7, KAT8, KDM1A, KDM1B, KDM2A, KDM2B, KDM3A, KDM3B, KDM4A, KDM4B, KDM4C, KDM4D, KDM4E, KDM4F, KDM5A, KDM5B, KDM5C, KDM5D, KDM6A, KDM6B, KDM7A, KDM8, KLF2, KMT2A, KMT2B, KMT2C, KMT2D, KMT2E, KMT5A, KMT5B, KMT5C, KPNA7, L3MBTL1, L3MBTL3, LHX2, LIN54, LMNA, LMNB1, LMNB2, LRIF1, MACROH2A1, MACROH2A2, MAEL, MAP3K7, MBD1, MBD2, MBD3, MBD3L1, MBD3L2, MBD3L2B, MBD3L3, MBD3L4, MBD3L5, MCM2, MCM3AP, MCRS1, MEAF6, MECOM, MECP2, MEN1, METTL21A, METTL22, METTL23, METTL3, METTL4, MIER1, MIER2, MIS18A, MORC1, MORC2, MOV10L1, MPHOSPH8, MRE11, MSL1, MSL2, MTA1, MTA2, MTA3, MTF2, MYBBP1A, MYC, MYD88, MYOCD, MYSM1, NAA40, NAA50, NAA60, NAP1L1, NAP1L2, NAP1L3, NAP1L4, NAP1L5, NASP, NBN, NCOA1, NCOA3, NDN, NFAT5, NFE2, NFKBIZ, NFRKB, NIBAN2, NIPBL, NOC2L, NPM1, NPM2, NPM3, NRDE2, NSD1, NSD2, NSD3, NTMT1, NUDT5, OGG1, OIP5, PADI2, PADI4, PAK1, PARP2, PAX6, PAXIP1, PBRM1, PCGF1, PCGF2, PCGF3, PCGF5, PCGF6, PER1, PER2, PHB1, PHC1, PHF1, PHF10, PHF19, PHF2, PHF8, PIH1D1, PIK3CA, PIWIL1, PIWIL2, PIWIL4, PKN1, POLE3, PPHLN1, PPM1D, PRDM13, PRDM14, PRDM16, PRDM2, PRDM6, PRDM7, PRDM8, PRDM9, PRIMPOL, PRKAA1, PRKAA2, PRKCA, PRKCB, PRKDC, PRMT1, PRMT2, PRMT3, PRMT5, PRMT6, PRMT7, PRMT8, PRMT9, PSIP1, PWWP2A, PWWP2B, RAD50, RAD54B, RAD54L, RAD54L2, RB1, RBBP4, RBBP5, RBBP7, RBM14, RBM15, RBM15B, RERE, RESF1, REST, RIF1, RING1, RIOX1, RIOX2, RLIM, RNF168, RNF2, RNF20, RNF8, RPS6KA4, RPS6KA5, RRP8, RSBN1, RSF1, RUVBL1, RUVBL2, RYBP, SAMD1, SAMD7, SART3, SATB1, SATB2, SCMH1, SDR16C5, SET, SETBP1, SETD1A, SETD1B, SETD2, SETD3, SETD4, SETD5, SETD7, SETDB1, SETDB2, SETMAR, SETSIP, SF3B1, SFPQ, SGF29, SHPRH, SIN3A, SIRT1, SIRT2, SIRT3, SIRT4, SIRT5, SIRT6, SIRT7, SKP1, SLFN11, SMARCA1, SMARCA2, SMARCA4, SMARCA5, SMARCAD1, SMARCAL1, SMARCB1, SMARCC1, SMARCC2, SMARCD1, SMARCD2, SMARCD3, SMARCE1, SMCHD1, SMYD1, SMYD2, SMYD3, SMYD5, SOX9, SPHK2, SPI1, SPOCD1, SPTY2D1, SRCAP, SRPK2, SS18, SSRP1, STPG4, SUDS3, SUPT16H, SUPT4H1, SUPT5H, SUPT6H, SUV39H1, SUV39H2, SUZ12, TADA2A, TADA2B, TAF1, TAF10, TAF1L, TAF6L, TAF9, TASOR, TASOR2, TASP1, TBR1, TDG, TDRD1, TDRD12, TDRD5, TDRD9, TET1, TET2, TET3, TEX15, TFAP2C, TFPT, TGM2, TNP1, TOP1, TP53, TP63, TPR, TRIM27, TRIM28, TRIM37, TRIP12, TRMT112, TSPY1, TSPY10, TSPY2, TSPY3, TSPY4, TSPY8, TSPY9, TSPYL1, TSPYL2, TSPYL4, TSPYL5, TSPYL6, TTF2, UBE2A, UBN1, UBR2, UBR5, UCHL5, UHRF1, UHRF2, UIMC1, USP15, USP16, USP21, USP22, USP3, USP36, USP49, USP51, USP7, UTY, VCPKMT, VPS72, VRK1, WAC, WBP2, WDR5, WT1, YEATS2, YEATS4, YTHDC1, YY1, ZBTB1, ZBTB7A, ZDBF2, ZFP57, ZMPSTE24, ZNF274, ZNF304, ZNF335, ZNF445, ZNF827, ZNFX1, ZNHIT1, ZRANB3
Column: ADVS-12-2500271-s001.xlsx-unique_genes-GENE_SYMBOL

Paper: PMC12279233
